Paper: PMC8904652
Source: Rummagene, which extracts columns of genes from supplementary tables. Genes are given as human symbols even where the study used another organism, and not in the table's order.

Column: shk-57-553.nxml--Gene_name
Caption: (Fig. 2A). A complete list of the 35 proteins can be found in Table **1**  Proteomics analysis of cardiac mitochondrial proteins: 35 differentially expressed proteins between CLP and Sham micePKMPDK4MCEECBR2PHYHLDHBLDHANDUFB8GM11273COX17P450RMINOS1MARCH5GAPDHCTSDUCP-1SLC25A3CTSBSFXN3KRT5BCAP31MRPL15RHOATANGO2ALDOATPP1SLC25A19SLC35F6RPP14CCDC58HDHD3TRMT10CNIT1LETMD1AURKAIP1
Genes (32): ALDOA AURKAIP1 BCAP31 COX17 CTSB CTSD GAPDH HDHD3 KRT5 LDHA LDHB LETMD1 MARCHF5 MCEE MICOS10 MIX23 MRPL15 NDUFB8 NIT1 PDK4 PHYH PKM POR RHOA RPP14 SFXN3 SLC25A19 SLC25A3 SLC35F6 TANGO2 TPP1 TRMT10C
